Paper: PMC9180625
Gene lists read by software from the paper's tables and supplementary files (Rummagene). Names were converted to human gene symbols, whatever the organism studied; row order is not kept.

Column: cells-11-01829.nxml--Target_Transcript
Caption: Fischer Scientific, Dreieich, Germany and mouse (m) and human (h) primers as listed in **Table 2**  List of human (h) and mouse (m) primer pairs used for sqRT-PCRACAA2ACOX1ACSL1CPT1FABP1FASNMOGAT1PPAR-αβ2-microglobulin
Genes (6): MOGAT1 ACSL1 FASN ACAA2 ACOX1 FABP1
